Source: Rummagene, which extracts columns of genes from supplementary tables. Genes are given as human symbols even where the study used another organism, and not in the table's order.

Genes (7): CCND1, NCAPD2, PGK1, RPL37, RPLP2, SLC2A1, TUBA1B
Column: vetsci-09-00210.nxml--Gene_Symbol
Caption: might be epigenetically regulated via crocodile serum in breast cancer cells are presented in **Table 1**  Details of the genes highly likely to be epigenetically regulated in crocodile serum treated breast cancer cellsTUBA1BSLC2A1PGK1NCAPD2CCND1RPLP2RPL37

Paper: PMC9144183
